Paper: PMC10161733
Source: Rummagene, which extracts columns of genes from supplementary tables. Genes are given as human symbols even where the study used another organism, and not in the table's order.

Column: fendo-14-1166948.nxml--Targets
Caption: apoptosis (35, 38, 39). The expression pattern of miRNAs may vary in EC ( **Table 1**)  Targets and status of miRNAs specific to endometrial cancerALDH1A1, ABL1, CCND2BHLHE40/41ERα–SMAD4ZBTB4RUNX1T1THBDmMSETZO-1LEFTY2HuECSCsPTENUSP46ABCC10/MRP-7Bcl-2, E and N-cadherin, PTEN, AKTRORAHOXD10SOX17KLF-2PIAS1, STAT3CPEB1mTA1TET1NFIXFOXF2mAOBmDM4mMP2, MMP9, Caspase 3mARK1HDAC6mRVI1FOXO1Bcl-2FGF2DNMT1ASPHCDC25ATIMP2, MMP2, MMP9AP1G1TWIST1VEGFA/CDC42/PAK1Jak1/STAT3SRCSIX1AKT3ADD2ZEB1, Bcl-2, BAXROR1, ZO-1, E cadherinSUMO1HOXA10HMGA2DUSP6EMT related proteinsmMP10IGF-1R, EIF4E, VEGFA, HIF1IGF-1RPIK3R1LDHAIGF1RmCL1EZH2EZH2/FOSVEGFATGF-βHTGFTRIP6IRAK1/NF-kBNDRG1, LEF1CDC25BFAM83BmYC, METSMAD2EIF4ESOX4WNT2WNT5ANEAT1
Genes (45): WNT2, CDC25A, IGF1R, DNMT1, FGF2, HDAC6, TET1, ADD2, WNT5A, RORA, ASPH, EZH2, ZBTB4, FOXO1, TRIP6, HMGA2, AKT3, SIX1, SMAD2, SUMO1, SRC, AP1G1, RUNX1T1, LEFTY2, SOX4, EIF4E, NFIX, PIK3R1, FOXF2, THBD, TJP1, BCL2, SACK1B, USP46, HOXD10, TWIST1, CDC25B, DUSP6, LDHA, CPEB1, HOXA10, SMAD4, SOX17, VEGFA, PTEN
